Source: Rummagene, which extracts columns of genes from supplementary tables. Genes are given as human symbols even where the study used another organism, and not in the table's order.

Genes (999): IGFBP2, CCDC33, GRHL2, DES, PLIN1, ALDH3B2, WNT4, LRRC69, POLG, GRIP1, DNTTIP1, SELE, CDC42EP5, ROPN1B, ST6GALNAC2, ANXA11, INTS12, NNAT, SSR1, CCL15, FAM81A, GLI2, NIPAL2, ZNF888, PHLDB2, FA2H, OR8H1, SOD3, TCEA3, PIWIL2, GRXCR1, HSD11B2, HTR3E, MTMR11, DCAF8L1, GNA14, KLK3, SCNN1A, ZNF611, EHF, MAGEB1, SPIC, SYTL5, FAXC, GPX2, FOXA2, SHANK2, HTR1B, KCTD3, KRABD1, HMGCR, KCNMA1, KLHDC8A, CDHR1, VWA2, CHAD, ACSM1, MAL2, RIPK4, NTN4, DSTN, HOXB6, IQCF6, MAGEB4, CLIC4, SLC35G3, FBXO32, GUCY2C, UGT1A8, PCDH20, TPSB2, LRRIQ4, TFF3, FGFBP1, MYOM2, KRTAP22-2, SLIT2, MAP7, NXPE2, WEE2, LAMC2, FOXN1, NDUFA9, TMEM236, CDH26, RNASE1, SERPINA1, MAP1LC3A, MRPL58, OR51B2, COX7A2L, FER1L6, CDK3, ALG14, SYT16, GAL3ST2, RASEF, MRAP2, MARK1, LYPD6B, EYA2, AKAP5, UGT1A7, GPD1L, OR14A16, ID4, C1orf87, MPDZ, ZFP64, MICAL1, ATP8B1, STARD13, TTC6, BTBD3, GHR, FAM9A, ART1, MUC5AC, ST14, HOXA9, CLRN3, CHST5, PCK1, KRTAP8-1, ELL3, HOXB9, LDLRAD1, PLCB4, KCNK2, OR1S2, UNC5B, SLC7A4, CMAS, UGT2B28, B4GALNT2, PTPRN2, ZRANB2, AGR3, MGST1, BTBD17, TLR4, TTPA, FNDC11, LPAR1, MBOAT2, AADACL4, PRR15L, MNX1, CDH13, MYO1E, ORC5, COA3, OR52J3, PIGR, MOCS1, SERPINA6, TPBG, C1orf226, IRF2BP1, FUT3, COLEC11, ATP13A3, SLC12A8, MYCN, AQP4, NPNT, CA8, HYPK, DCDC2, HDAC1, ARHGEF38, LGALS3, TNS4, WFDC2, RNF186, SCIN, LRRC26, FERMT1, PSMF1, DHDDS, KRTAP20-1, HOXB8, OR8G5, SREBF2, LRRC19, MLPH, KRTAP19-7, PADI3, TENT5B, DNPEP, FIBCD1, PLEKHS1, RAB37, KRTAP9-1, CTCFL, MFSD6L, VIPR1, FOXB1, MUC2, MMS22L, PTGES, POLR3D, TRIM25, SPACA1, REG4, PCDH19, KLK4, MMP28, CAPN2, DLL4, CKB, GALNT5, CADPS, ARHGEF10, ADAMTS1, A1CF, RET, CXADR, ARHGEF26, RASD1, FAM3D, PHGDH, TNFRSF11B, DBNDD2, MYO5B, CEACAM5, TUSC1, MT3, CPSF4L, SSTR2, OR9Q2, ANKRD62, UTP25, MRPL27, MED16, NUPR2, CAPN13, TNNI3K, MCTP2, ST6GALNAC1, NEU4, PKD1L3, KCNV1, TAT, ISX, VPS25, STX19, FBXW10B, KRTAP9-2, ACTN4, OR6M1, PAPPA2, ZNF395, EXPH5, PTCHD3, ZSCAN5B, HTN1, CEACAM16, TSC2, LDHD, ITLN1, DRP2, DAGLA, GDPD3, ERLN, TMEM141, RBP3, EPHA7, LRTM1, OR2S2, PPP1R14D, MUC5B, SMAD9, LYG2, UBR2, IL1R2, FOXA1, NPIPA5, ANKRD30A, CPVL, LRTOMT, MEP1A, BFSP1, SYP, SPATA20, ARHGAP36, GXYLT2, DNAJC12, SCN9A, CLUL1, BCAS1, ST6GALNAC3, HMGCS2, WNK4, CNTD1, IL37, C1orf159, MPIG6B, TPPP3, TNP2, KCNJ6, SELENOP, RFPL4B, OR5M8, IRX5, RTL6, HOXA13, SH3PXD2A, NDUFA5, GPR153, ANXA7, TPSAB1, LTBR, ZSCAN5A, THSD4, LIPH, DACH1, SH3BGRL3, DMRT2, TP53TG5, AKNA, CCL26, APOBEC4, SH3D19, ATP2A3, MRPS35, PYGB, TAGLN, QRFP, FETUB, FCGBP, LRRIQ1, KRT8, TMEM47, RBM24, ANKDD1B, FAM181B, CIMIP1, EVA1C, ARL14, TRPA1, DDX59, KRTAP9-9, NCEH1, VANGL1, KRTAP6-3, EYS, VGLL1, SACK1F, KLK15, DLGAP1, CDX2, TPM4, CAPN9, TEKT3, GABRP, FMR1NB, CD177, RNASE4, PPM1H, TOX3, GPR148, TMCO2, ADAM7, MTA3, RAB15, FSIP2, IFI27, DOP1B, LGALS3BP, NEBL, GCNT4, SH3BGRL2, ZNF587, CCDC190, SOX9, CABP5, RNF128, DNAL1, KITLG, ZNF724, MRGPRE, MAGEB3, FDFT1, CRYBA2, MACROD2, SMAGP, PPIC, KRT20, IQGAP3, LRFN2, FAM181A, AGBL4, ZDHHC1, EGFR, PHGR1, MFSD12, EDIL3, RBSN, TMEM184A, EPN3, ABHD17C, SCEL, FAM177B, MATR3, TMEM177, SYTL4, DGAT2, CD9, CTTNBP2NL, FEZF1, C1QTNF1, CD59, SLC9A2, EME1, SYTL2, MS4A8, DPPA5, MIA3, FRZB, PPM1A, TSPAN13, OR6X1, MID1, MINAR1, CELSR1, GSE1, KCTD14, DAZL, HOXA10, MAB21L3, SLC44A4, KLF4, CDH1, KRT18, CLDN7, ALDH3A1, PDZRN3, GCSAML, OTOF, FRMD1, UBXN10, CRYM, KCNH8, RNF185, TMEM238L, SCGB2A1, CXXC4, KRTAP21-1, STK31, GDF15, NPDC1, PER2, CREB3L1, B3GALT5, ANO1, TSPAN1, CRACR2B, HMGA2, ZG16, GOPC, PAX9, GP9, B3GNT3, PLD1, PARD3B, GTSF1L, TNFRSF21, TSLP, HS3ST1, MYO5C, ZDHHC13, PKD1L1, CBR3, ESRP1, POU2AF3, GPR142, CNR1, MAP3K19, MRO, REP15, OR2T35, GPR15LG, KRTAP10-5, GSTK1, USP44, CDC42EP3, HMG20B, SPATA46, ANG, NTMT1, ASXL3, PCSK6, BACE2, UGT1A6, SPNS2, LRRC2, OSBPL7, SMAD5, HERPUD1, SKA1, HID1, RHCG, SDR16C5, SEL1L2, GNE, ENAM, KSR2, TEX101, PKP2, OR1C1, CCRL2, MUC20, SIDT1, GANC, ZNF311, KRT12, IFT81, PLCL2, IQCJ, APBA1, HES2, FAM167A, PDIA5, SERTAD4, LAMA4, ZNF587B, LIPM, SRMS, RGL3, ICA1, IL13RA1, PPP1R3A, PTPRE, PTGDR, PKP1, PMP22, COG1, TEDDM1, OR13F1, CLDN3, TRIM58, CEACAM6, VGLL2, DHODH, IL17RB, NUPR1, BEST2, FABP2, PTPN14, CEP126, SEMA3C, GPR37, KLHL35, CANT1, SMCO2, ARR3, KREMEN2, HRC, ST8SIA2, KLHL1, PCED1B, SIDT2, HOXB3, SPATA22, SLC2A10, FRMD3, NFE2L2, ANKRD18A, TBX10, RETNLB, CACNA2D2, ZNF575, SIX3, TTC29, GALNT12, TMSB15A, CNTNAP3B, PPARGC1A, KRTAP6-2, CASTOR1, ANXA13, TRPM4, FARP1, ERN2, B3GNT6, FMOD, C16orf54, TFF2, KCTD1, TDRD5, BLCAP, HOXB5, OR1J4, FAM222A, SPTSSB, MARVELD1, FAM217A, MAT1A, SATB2, JPH1, KRT19, CHRNA3, TMPRSS4, SHROOM2, SLC7A11, OR6F1, DGKB, SLITRK6, OASL, VSIG2, SEMA4G, SLC24A3, SLC36A4, GORAB, SPPL2C, RDH5, HYAL4, KLK1, HOXB7, SP140L, PRKG1, PMFBP1, KCNG3, PIGT, FAM47C, CAPN8, ST6GALNAC6, LRRC31, ADAMTS9, LY6G6D, ADGB, RAPGEF5, EMP2, SPTBN1, ATG2B, SOCS6, CASZ1, SMOC2, PTK6, PPARG, ATG101, GPRC5C, ABHD16A, SYT17, MICAL2, OR8K3, FKBP5, TRIM16, SDK2, KRTAP22-1, SGSM3, ITGA6, IGSF10, TPSG1, DIO3, KIF19, LGALS4, RGS6, KRTAP21-2, CNOT12, RGS22, CDCA7L, BMP15, ANO7, GPA33, HTR3B, FYRD1, TFPI, SERINC4, ME3, FUT4, PRUNE2, PRR5L, COL5A2, C12orf71, DYNLRB2, ZNF444, PROX1, TMEM74, MUC1, EGLN3, HEPACAM2, RNF223, DENND3, GARIN4, EVI5, CASR, KRTAP6-1, HOXA11, ABCG1, SV2C, TMEM209, SP5, GSKIP, TFF1, KRTAP19-6, FOXD2, TMEM210, KCNK1, EPCAM, NKX2-2, SLC52A3, ITPR3, SH2D7, COG2, FAM168B, TXNDC2, MPST, ZDHHC7, TTC24, PPP1R14C, CCDC183, ROR2, CSN1S1, LGSN, MTNR1A, LRRC10B, ZNF556, CCDC179, CLDN8, ANP32D, OR1S1, DLX6, PLXDC2, ELAVL2, AMIGO2, KRTCAP2, PDGFB, DCDC2B, AGPS, PANX3, OR5M11, NECTIN1, MATN2, CCDC14, RAB25, ANO5, SMIM35, STK38L, STXBP6, ASPG, TMPRSS7, TPM1, ERVW-1, GPC4, EPS8L1, GDAP1, C3orf52, CA3, VSNL1, SLITRK5, IP6K2, AWAT1, PDE9A, MUC4, PAWR, CXCL12, GFI1, CHRNB4, HTR1A, KLK11, ZNF541, PALLD, SHH, FSTL5, PLA2G5, SELENOK, CLEC2A, UGT2B11, OR5M3, NWD1, EFNA5, LGALS9, TFAP2C, KLK2, PRLHR, DHRS9, UMAD1, FBL, ZNF552, GALNT3, LYLDT1, CLCA2, FBXO16, C11orf87, SERTM1, KHDC3L, FAM120B, COXFA4L3, R3HCC1L, ABLIM1, RASAL1, MAPKAPK5, SPINK1, AGAP6, CCDC9B, PIK3R3, DSC2, TERF2, AXIN2, KRTAP9-4, FAM114A1, PRKAA2, PITPNM3, VCX2, PABPC1L2A, GLUL, HGD, KREMEN1, MYH14, NPHS2, PITX2, DDO, GIPR, ADH7, MYRIP, TFCP2L1, PNLIPRP1, KRTAP4-1, C6orf132, ROPN1, ENTPD8, RBM38, PTPRF, C3orf49, GKN1, LHFPL3, PRIM2, TMEM61, ANGPTL5, ITGB5, FAAH2, TSSK2, NXPE1, SCGB1D1, KRTAP9-3, AGXT, ARHGEF28, CCL24, SNORC, HOXB4, PYGL, UCN3, MYH4, CTSE, SLC60A1, FFAR4, CA1, PNLIPRP2, VPS50, FAM234B, ARSJ, LYSMD4, KCTD5, SCAMP2, PRSS16, FAM110C, IMPG2, ATP2C2, PLEKHG3, SRI, DNAH9, UPK1B, PTGER2, SLC44A3, OR52E2, KRTAP10-4, STK17A, POM121L2, DDX60, PLPP3, RHBDL2, NTHL1, ZNF19, CCDC70, PBOV1, PADI2, NSUN7, TMPRSS2, SSMEM1, SCN4A, TGM4, SPACA3, ANKFN1, UGT2B10, CELF2, ATOH1, KCNQ4, FAM240A, MYADM, RGSL1, ASAP2, POU6F2, LYPD8, ITGB4, RDH13, LSM4, DND1, ABCA13, MARVELD3, OR52I1, ZXDB, CLCA1, NUMA1, SLC26A7, IQCJ-SCHIP1, CHRNA5, CALN1, ETS2, SUMO4, ASTN2, HS3ST5, GPRIN2, UGT1A10, WNT9A, ARHGAP8, SPINT3, ESPN, MRPS18A, UBAC2, CEACAM7, COL10A1, IL20RA, F2, WFDC3, NXPE4, WIPI1, DPY19L3, GDPD4, ZP2, OSBPL10, AMOTL1, AGR2, KRTAP9-8, C9orf152, LRRN2, P2RY4, KLK12, PPP1R36, PGR, MOBP, SIAE, VSIG1, CRACR2A, PIRT, OR5M9, ALDH1L1, KCNK5, PDGFD, TMEM11, TRIM46, MOGAT2, PROM2, FXYD3, TMEM114, CA12, ASPA, TMEM123, F2RL1, CWH43, ARFGEF2, AKR1B15, CHRM1, SPDEF, GPR143, CASD1, RAB22A, TBC1D2B, TSPAN19, SLC40A1, LIPG, CAMK2N1, ASB15, RABL6, CCDC60, CHDH, INHBA, PIWIL4, HAPLN1, SLC29A4, FURIN, VSTM2A, TTC39A, LYPD6, L1TD1, ME1, RBP4, RHBDL3, IRX3, POF1B, LCT, ZNF704, ANKRD22, CTDP1, KLHL29, OR1N1, NFASC, TMEM87A
Column: 41588_2026_2755_MOESM6_ESM.xlsx-top1k_proteinCoding_gene-Topic37_Gene

Genes (999): RBP2, NAPEPLD, POLR2H, C1S, PRR13, KIF3B, COX14, CHPT1, TMEM125, PLA2R1, ACADS, BOLA2-SMG1P6, AOC1, GSDMB, RIPK4, ACSL5, APOA2, EDF1, GBA2, AKR7A3, FGF19, TRPM4, GBA3, RHOF, ADIRF, EPCAM, CRYZ, ASPRV1, RAPGEFL1, DBP, FCAMR, PCK2, GSTA2, RNF43, CDK5RAP3, DPH3, NEURL1B, ADAMTSL5, TJP3, CSAG1, DSC2, SCP2, DNAH7, FAM3C, AKR7L, CLDN15, CYTH3, ERBB3, SHLD1, MT1G, GRB7, BMP2, GLYCTK, GUCD1, GRIA4, PYY, FGL2, UGT1A1, CPT1A, ARHGEF16, MTUS1, MLXIPL, ITPRID1, CORO2A, SPATA45, GGN, MOGAT2, TMEM176B, HSD3B1, HEPH, MGAT4B, KIAA1671, WWC1, NRN1L, DISP1, NR0B2, CDK3, PRKAB2, SCT, C6orf132, CLIC5, SACK1B, NBL1, RAPGEF5, DGAT1, NHERF4, EIF6, ECHDC2, MED18, DISP2, LGALS3, CYP2D6, AKR1C4, ACOX2, COPA, SOCS6, GDA, SPRED3, OPCML, NEURL3, CPNE2, LYZL4, APOB, TMT1B, SLC36A1, SLC16A5, CYP3A43, MAB21L3, ALPI, AMN, FABP2, PLEKHG6, XPNPEP2, EFNA1, UPK1A, PHLPP2, MYZAP, LRIG3, MUC3A, CDHR2, PTPRH, PCLO, TMEM207, NR1I2, AGR3, ENTPD7, CXXC4, LHFPL7, DNAJC5, MAPK3, PPP1R14D, LRRC75A, MARVELD3, SLC26A2, TRMT11, CYP4A11, CYP4F2, MROH7, GNPDA1, TMEM126A, CDH1, ACHE, KLHL34, TMEM220, CPNE4, PTDSS2, TRIM10, SPAG9, VILL, SMPDL3A, LUZP1, MATN2, FOXP2, MTFP1, RBBP8, KRT9, SAT2, SULT1E1, MFN2, OSGIN1, RHOD, PDK4, TRIM40, B3GNT5, RNF224, RETSAT, UPK2, KCNJ13, ABRAXAS1, TMEM150B, BCL2L14, PLLP, PRKG2, KCNQ3, B4GALNT2, ELF3, SLC5A2, RAB17, ZNF91, BTNL2, PRSS8, TBX10, FNBP1L, SLC51B, TM4SF20, CRYGD, KCNH6, MYO18B, OTOG, GPD1, CSNK1D, ACO2, EBNA1BP2, TSBP1, SNAPC2, ZFAND3, NUDT8, CBR1, ACKR3, CEACAM18, TMEM236, NEDD4, LRRC9, ID1, ZNF57, CCL25, ERICH4, SLC25A48, HPGD, SFXN3, HADHB, SSTR1, DHDH, CNDP1, GATA6, CIDEC, C11orf86, NOCT, CCDC85C, PLS1, MISP, CCDC186, AFP, MAGEA4, VKORC1, PAQR5, PLIN1, TMEM86B, CERK, HRCT1, HAPLN4, NOXO1, SUSD2, SLC47A2, SOX13, GPR15LG, NOSTRIN, GK, ACOX1, LGALS2, MT1F, PRXL2A, SPAM1, SLC7A9, CPNE6, RIN2, CYP3A5, CEBPA, SLC27A4, GRAMD2B, EHD1, PHYKPL, KHNYN, TNIP1, SMLR1, EPB41L4B, DMAC2, MSLN, EFNA2, TMBIM1, GLRX, ANPEP, MYBL2, PFKFB2, SLC5A4, PPARA, OSR2, SMAD3, TAT, HNF1A, SLC35B1, CYP2C18, OXNAD1, DHRS11, PLIN2, MNMIP1, PTPRF, MUC17, B3GNT8, SRC, CRCT1, TMEM41A, DSG2, RP1L1, ZDHHC19, TTC22, FMO4, SEC13, PANK1, SDCBP2, PRSS12, GPATCH1, MTFMT, FMO1, BRINP3, SLC26A1, DOK4, SLC13A2, COMTD1, MS4A18, CRK, NR5A2, TTC38, PRR15L, SLC19A3, TTLL5, GLIS3, OR1S1, MS4A8, INAVA, IQCE, AGXT2, PRSS53, RNF215, PTGR2, MGAT3, TMEM238L, ACOT9, CLCN2, ABCA5, CMBL, FAM20C, LSMEM2, DUSP8, CTSZ, PEPD, RGP1, LRRTM4, KCNJ3, TST, MGAT4A, SEMA6A, ZBTB7B, COBL, ETS2, SLC51A, ATP1A1, ABCC2, GFER, CENPS-CORT, CNKSR3, MYOM1, MEP1B, HHLA2, MGAM2, STX7, TLCD2, SOAT2, BCL3, TMC5, NCSTN, MIDN, SLC25A34, CST3, SLC39A14, ASAP2, ANKRD40CL, SGK2, TFG, PYM1, SECTM1, FPGS, IHH, ARGFX, NAGS, CHD9, KCNK5, PCSK4, OR9Q2, MOCOS, JMJD1C, CDX1, SLC2A2, TLL1, PLOD1, SULT1A4, PHGR1, ACSS1, MPST, RNF186, LCLAT1, AP1M1, SLC13A1, ANXA13, GOSR2, MAOB, IGSF3, CEACAM20, AGPAT2, NUDT15, NFATC3, LPIN3, SMIM24, NR2F6, RASGEF1B, SQSTM1, TTC36, HAAO, PLA2G4C, IL18, HNF4G, ABHD14B, TAAR2, SLC5A12, TMEM229A, POFUT1, MUC13, ADRA1B, RNF152, ANKS4B, GSTA1, ITGA3, RAG1, MALL, MYOM3, CPSF1, WAS, ACSS3, HSD11B2, DOCK5, CDX2, KRT15, SOX10, CUBN, ACSF2, PDSS1, TMEM25, TDRD6, ZNF410, GSTM4, TICAM1, ST14, URGCP-MRPS24, SLC30A1, C1orf115, MTMR10, CCL20, PRSS56, GUCA2B, UGT1A4, STRADB, PGAP3, ANGPTL4, TRPM6, CHRNA7, CPAP, CSTPP1, MRM1, SULT2A1, SLC26A3, NDEL1, CRB3, ATP9A, SIRT7, SIGLEC15, NCKAP5, CLDN34, RSAD1, CYP27A1, GNA11, SLC28A2, RELB, ALAS1, FHL2, PDXP, AFDN, LCT, IWS1, DENND1A, SLC6A4, KDM6B, SLC22A5, GRXCR2, URAD, PRKCZ, AIG1, ZNF212, EPS8L3, MEP1A, CLDN7, PRKG1, TM4SF4, HMOX1, PCSK5, OAT, SLC15A1, MYO1A, RXRA, SOWAHA, DPAGT1, PLIN3, TOX3, ZNF488, LBP, ABCG5, CGN, MVP, VPS28, EPB41L3, MYH14, TMEM37, KIAA2013, OVOL2, PSD4, MACROD2, APOBEC1, IGSF23, CARD10, SPINT1, MXI1, ACOT1, TXNDC11, C1QTNF6, PLA2G1B, NR1I3, TOMM40L, KRT14, PGGHG, CYP2C9, HEBP1, IL22RA1, FUOM, HNF1B, C1orf210, MROH2A, TM6SF2, OPALIN, MTMR4, CYBRD1, OTOGL, ALDOB, IFT88, GSDME, TOM1L1, SLC50A1, SERPINA1, SHROOM1, SLC34A3, LGALS4, FZD5, MAF, CYP2J2, POLR2E, HKDC1, PKD1L2, DDC, SLC9A3, IYD, NCOA4, MYD88, BCL2L15, SLC6A20, MOGAT3, BARX2, TINAG, SELENOM, USP43, TRAF4, CDHR1, KPNA7, TRIM14, FAHD1, ASS1, IRF7, CYP3A4, PMP22, PDK2, CLDN4, ZZEF1, SI, P4HB, HRC, GPD2, MAP2K2, DPP4, CAMK2N1, NAT2, USH1C, CIITA, FLVCR1, SLC33A2, CNTFR, PRCC, CIMAP2, GUCA2A, GPX4, GRAMD4, DEFB1, TATDN3, ACE2, IL32, CAPZA2, SEMA3B, SULT1A2, PCBP2, TDP2, SETD4, WDR81, GDPD2, SEL1L2, LRRC75B, HSD17B11, SPAG5, GULP1, SLC39A5, TEKT3, GUCY2C, DSP, SLX1A, EDN3, DIRAS2, COL21A1, TMEM82, PRELID2, WDR49, TNFRSF10C, DAZL, HOXC11, PKLR, TMEM54, EPPK1, PGK2, PLCB3, TLDC2, AKR1C2, EEPD1, TRIM15, MAGEA6, ADD3, CTSO, TMEM120A, NDRG1, SACK1F, THRB, SLC5A9, PHETA1, XKR9, RPEL1, ATP1B1, EMP1, SNAPC1, CISD3, DPEP1, RTCB, ABO, HEATR4, VNN1, B3GNT3, CABP2, SLC10A2, OCIAD2, GATM, RORC, FAM3D, ENTPD8, TNFSF15, MS4A10, PHYHIPL, TEP1, METRNL, PLXNB2, PATL2, SLC46A3, TUBAL3, TMEM184A, RHOU, GPRC5C, VSTM5, IL11RA, S100A14, ARL11, LEMD3, EMB, GDPD3, NLRP6, FUT2, CYP4F11, MRPL46, BCAR1, FAHD2A, DLST, AMBP, BDH1, EEIG1, XDH, SLC25A23, MYO5B, DEPDC7, CDC42EP4, POR, SCOC, UBA5, BTNL8, TRPV3, OTOP3, WDR82, SLC15A5, SULT2B1, LRRC66, FUT6, TSPO2, ELMOD3, CDA, PLAGL2, MYORG, HADHA, B2M, IDNK, SMAD7, OMP, LIPE, MACC1, UBE2R2, ENPP7, CDC14A, SFRP5, TENM2, BCL9L, DGKA, STBD1, PLEKHB2, GNG12, BEND7, ATRN, C8orf58, CCDC9B, SMIM35, EDN2, FHDC1, CAPN15, ENTPD2, SLC2A7, CYP4F12, CELA3A, DEAF1, DENND5B, CREB3L3, FRRS1L, SLC6A9, VDR, DOLPP1, ZNF367, AMHR2, LY75-CD302, CPO, AADAC, INPP5J, NAT8, PDZD7, C1orf116, PPP1R14B, PCDH1, SCIN, ACE, OR1S2, PTK6, SLC3A1, ACCSL, CDC42SE2, TPRN, GAL3ST1, GPT, MGLL, BTD, CD160, SLC5A1, SLC52A3, NAPRT, ACOT13, REEP6, TYW3, APOC3, TRAF6, ANO9, B4GALT6, CABLES2, TMEM219, NHERF1, CHD1L, SPON1, CYB5D2, LRP1, UGT1A5, SDC4, NHEJ1, HDHD3, LAD1, SLC23A1, SLC28A1, FLVCR2, TOPAZ1, CHP2, NSL1, GCOM1, GOLIM4, GOLT1A, CIAO2B, SLC6A18, SMIM31, ARL5A, XTBD1, CYB561, IL17RE, CRYBG2, LY75, TUBA8, PLPP2, SLC35G1, ZNF19, TMEM202, LRP5, FADS6, NTN5, ITPKA, PLA2G12B, CEBPD, ZFAND1, ASAH2, CDR2L, MICALL2, SLC39A4, MMEL1, MMRN2, PDZK1, BAX, TCAF1, LSM4, LAMB3, UGT2B17, VAV2, UGT2A3, FIGNL1, BAIAP2L2, CHDH, SLC37A4, CDC42BPA, AKR1A1, SLC37A1, KRT19, APOA1, CCL15, CLDN3, PNLIPRP2, SLC1A1, AKAP1, SLC23A3, TMEM92, CYP2C19, NUDT9, EVPL, RNF114, ACY1, SNRPD3, ANKRD9, TRPC6, RIOK3, PRSS3, STK3, RGS11, SLC25A5, HOXA4, ALDH3B1, CLRN3, PDLIM2, CES2, PRELID3B, VIL1, ACAA1, AQP3, LGALSL, AKR1B10, ARHGDIG, IFNLR1, PRR5L, ARHGEF5, LAPTM4B, EPHX2, GCLM, SPATA22, B4GALT4, ASPA, KHK, LEAP2, JAGN1, CRYGC, PLOD2, C8B, MALRD1, RBM15, UGT1A3, C17orf78, METTL24, UCKL1, HSD17B2, SFXN1, FRMD3, SLC17A4, NAALADL1, IL17RB, SLC11A2, GNB1, RASSF6, TSPAN12, CHMP4C, S100A16, MLIP, FTL, ENKUR, RALGPS1, TRIM32, PLEKHA7, NGEF, PCK1, PTGR1, ARPIN, ACAD11, GCNT3, HACL1, TRIM31, TMIGD1, PHF5A, HAGH, RPS6KA1, SLC19A1, C19orf12, AQP11, SF3A2, MAGEA12, PEX26, SLC5A11, GSTA5, CXADR, LACTB2, FABP1, BST1, NOS2, KBTBD11, PIK3C2G, ECM2, ZBTB38, FAM110C, SLCO2A1, THNSL2, DHRS12, GATA5, SDR42E1, CDHR5, SCNN1D, SEMA4G, NBAS, RILP, TNFRSF1A, MYO7B, DNAH10, TRAK2, MT1H, APOA4, TREH, TMEM45B, CBLC, KIFC3, BTNL3, CRYL1, RHOBTB2, SRI, KAZALD1, LRRC19, MPI, PRKCD, PAK4, SLC6A19, WDR90, CIART, RALB, TMEM252, ABCG8, LIN7A, DCLK3, FLRT3, ADGRG7, TEN1, MMP15, MON1A, BLNK, FAM151A, PNPO, PLEKHS1, ATG4D, ADH4, PPA1, LTB4R2, PRAG1, KRT20, S100G, SLC22A7, IGSF9, AGMO, VAMP5, TEX12
Column: 41588_2026_2755_MOESM6_ESM.xlsx-top1k_proteinCoding_gene-Topic38_Gene

Genes (998): WFS1, CORO2B, EDNRB, TMEM176A, LRRC3B, VN1R4, MAP1B, ID4, SLITRK6, NEGR1, FARP1, ARHGEF7, TGFB1I1, HS6ST1, OLFML2A, VEGFC, HOXB2, ADAMTSL2, SPINT2, PEBP4, ALAS1, IRF2BPL, TDRP, OBSCN, CSF1, ADAMTS10, PNMA8A, CLEC3A, TRIM47, TUB, LAMC3, BGN, ADAM33, MAMDC2, LRRN4CL, MXRA5, PRRG3, PSD3, PHYHD1, AEBP1, PCDHB1, ZNF660, KRTDAP, FAM20C, OR8B12, LIMD1, DKK3, FIGN, PLPP4, EGFR, HOXC9, NUAK1, PDE7B, S1PR3, ZSCAN1, SPMAP2, ISL2, TRAM1L1, SPATA18, SH2D7, DDAH1, MCAM, ASIC2, INSC, LCE3A, PRICKLE1, CST5, EVA1A, CFH, CH25H, TPRG1, MMP17, CRYGN, ST3GAL1, THY1, BMP7, DDR2, DCHS1, GBGT1, NKD2, CYP11A1, ARSJ, ACKR3, LDB1, CPN2, ALLC, DOK5, PRTG, PSEN2, LOXL2, TEX13A, NFATC2, NDUFS2, TRABD2B, TEAD2, LCE3B, PDLIM7, MPG, TEAD3, MYH11, CD109, PRIMA1, UST, DMKN, HOXD3, HOXB5, TACR1, LOXL4, PDE1A, EPB41L2, ZNF573, PREX2, ZMAT4, KCNH1, SLC47A1, NTRK3, ALK, TBX3, NCAM1, ABHD16B, DACT1, IGF2, DHRS7C, EMP2, COL6A1, TIMM22, THPO, PTPRG, NOTO, MRAS, A4GALT, PRDM5, SLC22A17, SHANK1, AUTS2, SSTR5, OR10G3, VWA1, FHL3, HSPA12A, SCARA5, SPATA16, RAB3IL1, C1QL1, NRG2, SCN7A, CST4, PDGFRB, MEF2D, PTPRK, CPED1, THBD, PAMR1, TAGLN, GLI2, ENPP6, SSBP4, TMEM200C, WNT5B, RDH8, COL16A1, RSPO1, PTTG2, IL25, ENHO, PHGDH, SCUBE1, FBLN1, TBX2, ACTN2, TSPAN18, FAT1, HES1, SYT14, HTR1D, PLAT, DKKL1, KLF11, ZNF99, CSPG4, JAG1, BDKRB2, CREB3L1, IL4R, CLEC18A, CD248, CXCL12, RASSF5, TCEAL7, NXNL2, KCNT2, RHOJ, COLEC12, NHS, MPPED1, ZNF730, MDFI, GDNF, WDFY3, TRAFD1, SLC12A7, OR2A5, CUZD1, PTGDR2, ANXA5, NDN, OPTC, FGF2, PTPRM, PLAU, MEDAG, SPACA6, GPSM1, GLP2R, FAM135B, MAB21L2, NOVA1, FST, AXL, TNFAIP2, HEG1, CLIC2, VCAN, RFTN2, PCDHA3, PNMA8B, IGFBP6, RASL12, TMCC2, SMO, PALM, RASL11A, WASF3, DLG5, PDHA2, TUBB6, SLC52A1, SBNO2, RBMS2, STAC2, HOXD9, PCDHA4, BEND6, SHISAL1, GRIN2A, TMEM176B, EFCC1, TIMP3, BMP4, SHANK2, LRRC15, C11orf58, CRISPLD2, ALDH1A3, RCAN2, TMTC1, TMEM190, UNC80, WFDC1, REM1, FOXL1, ZDHHC15, TEF, GGT5, TBC1D2B, PALD1, FZD1, GHR, SLC7A13, CDH11, SMOC2, COL5A3, PPP1R14A, TNS2, GRID1, C1QTNF7, SOBP, AARD, C20orf141, FOXC2, LRP4, ADAMTS3, LRRC18, PTGES, CNN3, SPATA31F1, F2R, RBMS3, MOB1B, TSPAN11, PXDNL, LOXL1, PRICKLE2, CTTNBP2, TMEM278, TOGARAM2, FOXQ1, PABPC5, MB, KANK2, PRR5, KCTD15, PCDH9, PITX1, PTGIS, COL4A1, ADAMTS14, HOXA10, GLIS1, SPTBN1, FBXO17, RXRG, STON1, PHLDA3, BDNF, NIM1K, NID2, ACVRL1, ZNF677, ADGRD1, ABCC4, GPR173, RBPMS2, EHBP1, SERPINH1, FIBIN, CNIH3, OLFM1, KBTBD11, CEACAM1, KCNK17, HSD17B12, HTRA1, FEZ1, EVC2, GSG1L, IP6K3, NR2F2, HR, DIO3, ZIM2, TANC1, CSNK2A3, ADCY5, PTGIR, SEMA3A, CSNK1A1L, CHST1, STOML3, SLC8A3, ANPEP, MAP1A, VSTM2A, EMID1, GPR85, HPSE2, AKR1B1, MFAP2, ZNF98, FXYD6-FXYD2, GABRE, RHOXF1, MAGI2, MXRA8, PYGO1, SOX5, IGSF5, FOLR1, COL1A2, CRTAC1, MFGE8, STAT6, CLEC11A, PCDHAC2, PRSS1, LGALS1, ACTG2, APOL1, PAPLN, PTGS2, ARHGAP28, MPP2, HS3ST3A1, COL3A1, DNAH2, MMP16, SPRY4, ZNF521, MYMK, DTX3, SH3GL3, FERD3L, FAT3, GNAO1, KIAA1614, PRCD, SLC29A4, PTPN13, SLC51B, HGF, SNAI2, CTXND1, SLC27A6, KCTD8, COL5A1, CPNE8, CNNM1, ASPN, ROR2, CCDC8, CAVIN1, DUSP14, C11orf21, SLC1A7, PCDH19, TLE6, FAM180A, CPA1, CLIP3, SOD2, CDRT4, ATP8A2, THBS1, CCDC89, DPT, CAMK4, CPA5, PCSK6, GGTLC2, PLS3, PTX3, CIMAP1C, NES, HOXA2, DNTT, GPR20, OST4, FAM170B, IGDCC4, TACR3, MYL9, DLEU7, DIP2C, WWC2, NFASC, LIMCH1, FBXL7, RGS17, RBP1, LRFN5, RGS7BP, TMEM108, TEAD4, MSRB3, PTH1R, CALD1, PTMS, DZIP1L, STEAP4, ADGRL3, FAM120B, IRS1, MYL3, RAI14, FERMT2, MT2A, NTF3, LNX1, HAS2, HOXB3, FOXF2, PRODH2, SEMA3D, CELF4, FBN1, CHSY3, ZNF135, DBN1, MYH2, SBK3, EDIL3, C19orf33, MYOZ3, TPM1, SNED1, METTL24, SERTAD4, EXTL3, PCOLCE, VSTM4, NPR2, SRPX2, PTCH2, AKAP12, HS3ST3B1, ST3GAL4, RNF26, TMEM100, CACNB3, SLC2A3, TCF21, RIMBP2, CX3CL1, RCVRN, FSTL1, TMEM239, LY6H, ARHGAP20, ZBTB16, PROCR, GSG1L2, CAV1, CLMP, CILP, LAMA2, CABCOCO1, IL17B, SLC25A18, TSPYL5, C14orf132, FHL2, SSUH2, CACNA1H, CCL11, AMPH, GNB4, BNC2, STK32B, OSBPL5, CCT8L2, DOK6, SPSB4, MYOCD, CMYA5, SEMA5A, ANGPTL2, IGFBP7, CTNND2, FGFR1, RHBDF1, PRSS2, COL27A1, PTPRS, HOXA1, ADAMTS6, GPR158, CCDC68, PDZRN3, GDF15, SLC2A10, FSCN1, MYCN, GAS2L1, SLC35F3, SLC16A2, PARVA, MEIS2, CACNB2, PLPP7, DCLK2, CIMIP7, CYS1, KBTBD13, LARP6, MORF4L1, NEXN, TNC, TACC1, NR2F1, JAM3, IGFBP5, ADAMTS12, CSMD2, FGF1, LAMB1, GUCY1B1, CLDN5, TPBG, CACNA2D1, CMKLR1, LRCOL1, COL4A6, ANGPTL4, FHOD3, PYROXD2, GAS7, TMEM200B, C1orf94, ENPP2, TSKU, DCLK1, PTN, FAM171B, COL4A5, LMOD1, LDB2, FBLN5, ISL1, SLIT2, PODN, CREBZF, TRERF1, LRRC49, MPDZ, IL1R1, ZFHX3, ZSWIM4, SHISA2, VAX2, FAAP20, BTBD16, SLIT3, POLD4, PRMT8, EFNB3, SYPL2, RGS6, CRMP1, RBPMS, CLSTN2, LCE3C, F8A2, MRGPRF, AR, ZC3HAV1L, ANKS1B, MYOC, PTGS1, TGM2, TMEM119, PRR16, EMILIN1, GALNT17, RARRES2, SCN4B, HOXC11, PHACTR3, PDE10A, GNA13, PHKA1, ADRA1A, ETV1, ADAMTS4, ZRANB1, PLEKHA4, AMMECR1, MMP27, KLHL38, EML1, GSX2, C6orf118, PDPN, PPP1R3C, GULP1, MEIS1, A2M, BHLHE22, MFAP4, WNT5A, SF3A3, LYST, ZNF474, CACHD1, ECE1, EIF3E, GLIS2, OLFML3, OR6Q1, INSYN1, SRPX, KIAA0408, ASAP1, MMP1, CACNA1G, SYNM, IGFBP3, CAVIN3, NID1, SNCAIP, WLS, HOXC8, RIPOR3, SH3PXD2A, SPARC, RNF113B, SDC2, LRRC3C, ADAMTSL3, SLC2A7, ZNF197, COL11A1, CCL2, VASN, GPR162, RSPO2, NLGN4X, PDLIM3, FBLN7, HAS1, PTCH1, COL4A2, RCN3, KIAA1755, CAVIN2, ELANE, IL1RAPL1, PROM1, TMEM204, ARMCX1, TMEM132E, CNRIP1, CDC42EP2, HHIP, OXR1, PCDHAC1, HFM1, ADGRB3, MAST4, SLC6A1, LRRC32, DZIP1, NPPC, APCDD1, PLTP, PXDN, IL11, PDGFC, TP53BP1, MEX3B, BICC1, RSPH6A, PAQR5, VN1R2, STMN2, EDAR, ENG, APBA2, TPM2, C11orf16, OR9Q1, GPX3, GPR146, ACAN, TEX26, C11orf96, BMP5, HAUS7, F2RL2, TWIST1, CHRNA1, DST, ECM1, FATE1, WTIP, ADAMTS9, BHMT2, ARHGEF25, MOXD1, SPRY2, TBX5, PTPN14, TMEM26, HMGCLL1, MCC, COL6A3, TMEM240, STON1-GTF2A1L, CPEB1, RARA, C1QTNF5, VASH1, SFRP1, FMOD, ZNF536, CDH13, BMP6, MSC, SSRP1, FOXF1, ELN, ARHGEF17, PAPPA, COL12A1, HOXD8, ETV5, PCDH17, FAT4, UNC5C, C16orf82, EVA1B, SH3RF3, CIB4, ZBTB46, TGFBI, ARMS2, GOT1L1, BAHCC1, PTPRE, FRZB, ITPRIPL2, HEYL, COL6A2, DCHS2, HMCN2, PDE8B, FXYD6, HOXD10, TSPAN33, ITGA11, GGTLC1, ZNF667, MLLT1, CLCNKA, COL1A1, RORA, TSPAN2, HSPB7, PANX1, OLFML1, GYPC, HOXA11, F3, F2RL3, OR1L3, PLEKHH1, ADAMTS8, MMP14, HAAO, HRCT1, BDKRB1, ZNF454, SPON2, CXCL14, NHLH2, ACTN1, DACH1, AFAP1L1, RYR3, NRSN2, PLEKHH2, PGR, SYDE1, SORCS2, BMPER, CEBPD, FZD10, TCF7L1, SMARCA1, SMIM3, GPC1, SDK2, PTPRT, RTL5, SERPING1, GJA1, HEPHL1, GPC6, CNOT12, SLC24A3, TSHZ3, CNTN4, SPON1, ALKAL2, ZP1, NRG1, LY96, ADAMTS2, EFS, EVC, NKX2-3, ADAMTS1, FAM89A, KCNE4, PHF21B, ADAMTS5, AJAP1, KIRREL1, IFFO1, PCDH18, TSPAN6, PRDM16, FBLIM1, C10orf71, LHFPL6, ANGPT1, SOD3, MAFB, LAMA5, SULF1, CHRD, PRDM1, HOXA9, ANTXR1, SERPINE1, ZNF727, GUCY1A2, HTRA3, LRRC4B, ARHGAP6, SERPINF1, LPAR3, KLHL29, SOCS3, MYO7A, BOC, MSANTD1, DERL3, AFAP1L2, CYTL1, TWIST2, MLF2, PEG3, PDZD2, FGD5, FRMD6, ADAM19, PDK4, TRPA1, PDLIM4, SCARA3, MICU3, SGIP1, NUDT10, WNK3, CLIC6, RD3L, NKX3-2, SAMD5, LAMA4, GALNT9, PHOX2A, NPAS3, HOXC4, TRIL, PLXNA4, HSPB8, TIMP2, PMP22, KCNK3, SPAAR, IL2RB, CNN1, ATOH8, PIEZO2, RFPL4B, COX7A1, TSHZ2, GLI3, ANKRD50, SALL1, RUNX1T1, OSMR, PKDCC, LOX, PDIA5, ITGA5, SOX13, PLXND1, NLGN1, MMP19, ISLR, CRB2, FSD1L, GEM, FAM163A, SH3BP4, ARHGEF10, SCP2D1, MAPK10, ADAMTS7, KCNG2, HLX, GABRB3, FFAR2, EHD2, PKNOX2, CDRT15, C8orf48, EFEMP1, NEURL1, ZNF716, SPARCL1, MYCBPAP, HOXD11, LRP1, SPATA13, COL7A1, DEFB124, GXYLT2, COL13A1, PHLDB1, SYNDIG1, MRC2, DEFA6, RPH3AL, ZNF471, PCSK2, DAAM2
Column: 41588_2026_2755_MOESM6_ESM.xlsx-top1k_proteinCoding_gene-Topic39_Gene

Paper: PMC13649587 (part 13 of 16)
